Gene lists read by software from the paper's tables and supplementary files (Rummagene). Names were converted to human gene symbols, whatever the organism studied; row order is not kept.

Genes (842): RXRG CLK1 SIRT2 MDM2 CHRM3 FGF2 BIRC5 TAS2R31 SCN10A POLG EP300 GPR35 AGTR1 NPY5R TUBB3 HSP90AB1 ADA SCN5A CTSE NT5E CNOT7 NEK2 SRD5A1 HDAC2 LGALS4 MMP14 EIF2AK2 KDM5A F11 CXCR1 TBXAS1 CTSC FADS1 NR1I3 MTOR KLKB1 UCHL1 ILK NR1D1 GABRA1 PPP1CA TYR CDC25A GPR84 EIF4A1 GART CPT1B FLT1 SREBF2 GLRA1 LNPEP GRM2 RPS6KA5 PTPRS MIF DAPK1 NEU4 ERN1 PTGER4 DYRK1A CA5B ROCK1 ODC1 ABL1 PIK3C2G ALPG KLK1 HTT ALDH3A1 RPS6KB1 BAD AKT1 MAP3K8 PDE1C SCD GABBR1 ACVR1 ADRA2B CAMK2D SETD7 ABCG2 LCK ADORA3 SLC22A6 HSP90B1 HTR1F COMT TNKS2 HCRTR2 HPGD GYS1 HK2 DYRK1B PBRM1 LGALS7 NEK1 RIPK2 RELA AKR1C2 ST6GAL1 RPS6KA1 PDE2A PRKACA CDK6 PADI4 AURKB NTRK1 PTPN6 CYP1B1 MDM4 PTPRF MAP3K9 PRF1 HRH2 AKT3 ADAM10 UGCG CA12 BRD4 DAPK3 ALPL TSPO CCKAR CNR2 VCP SMARCA4 CHRM1 CMA1 EGFR TERT EPHA5 GPR18 NR1I2 ADCY10 HDAC5 DNM1 ACVRL1 HTR7 PRKCD ECE1 CSNK1D SQLE POLA1 GPR55 GSK3A PIK3C3 PDE11A KDR OGFRL1 SGK1 GUSB ACVR1B NR4A1 TXK LIG1 AHR MYLK PTK2B EPHB2 TUBB1 EGLN1 PRKCQ NOS2 MGLL CTSL CA9 TLR9 PTPRA SLC6A2 NFKBIA NQO1 PTK6 DRD1 SPHK1 CASP1 P2RY2 PTGER3 CDK8 SIGMAR1 PTPN2 RAPGEF4 HDAC8 PREP ELAVL1 STAT5A PDPK1 CXCR3 CREBBP ADK MAPK11 NAALAD2 HCK PTPN11 FBP1 THRA CHEK1 CYP19A1 RARG MPI PABPC1 FPR2 CDK7 RARB PPP2CA CA2 MAP3K7 SLC2A1 ADRA2A F2 CSF1R SCN9A DYRK2 HIF1A CDC7 MMP26 HRH3 RBP4 GSTM2 GLS P2RY4 S1PR3 FLT3 PIN1 HTR1A CHRM4 ALOX15 RARA GCKR SLC18A2 SORT1 HDAC10 ARG1 PARP1 GSK3B ROCK2 GRM3 HDAC9 KDM4E FABP3 LDHA F10 HTR1D GRK6 FPGS CTSD CASP3 LGALS9 ACKR3 PTGFR NEU3 EZR ADAM17 SLC5A7 PTPRC FUCA1 NOX4 ELANE CPT2 KCNK9 CES1 NPBWR1 CCR3 MAOB AXL KLK7 PRKD2 IKBKB GLI1 CDK4 HDAC3 SLC19A1 NR3C2 FOLR2 PRKCG MAPK14 DGAT1 GRM5 TOP1 ASAH1 REN CACNA1B FLT4 IGFBP5 CASP6 CA1 MAP2K1 SF3B3 OPRK1 DNMT1 HTR5A LGALS3 P2RX3 IGFBP4 PPP1CC JAK2 ACP3 S1PR1 ALOX15B AKR1A1 PIK3CG PYGM CYP1A1 ERBB2 CA6 GPR139 EDNRB TGM1 MAPT HSP90AA1 TGM2 F5 LYPLA2 NADK SLC6A9 ESRRA TTR NMUR2 ZAP70 STAT3 CXCR2 ADRA1A ADAMTS5 ACE MT-ND4 PDGFRA BCL2L1 CDK1 MAPKAPK2 GLRA2 MMP15 PIK3CB PTGS1 PGK1 HSD17B1 CAPN1 HTR1B KLK5 TNKS METAP1 PYGL PDE1A PDE4B CFTR VDR OPRL1 SHBG CTSB PDE3A KDM4A POLB OPRD1 RXRA PTGIR JAK1 BDKRB2 KMO LARS1 TGFBR1 CDC25C SLC5A2 ITK TOP2A AOC3 SRD5A2 ALOX5AP FASN P2RY12 ELOVL6 CTSK SELE PTPN1 PON1 MAPK3 F7 HCAR2 MMP13 BDKRB1 TACR2 APEX1 SLC46A1 MKNK1 NGFR CSNK2A1 RGS4 HTR2B FABP4 SMO AKR1C3 MGAM TDO2 MAOA CAMK2B CLK3 ALOX5 IRAK4 CD81 G6PD RNPEP ADRB3 PTGS2 SLC5A4 HDAC1 IGF1R MPO FCER2 CASP7 FOLH1 BRD2 EPHA2 PLG HSD17B2 CYP17A1 HSD11B2 CD22 KCNA3 KMT5A HLCS APP SERPINE1 PLAT AMPD2 SOAT1 NR1H4 RIPK3 TRPA1 BRD3 RIPK1 MAPK10 SYK MCHR1 UPP1 PIK3R1 F2RL1 KDM4C METAP2 AR P2RY1 HMGCR CD38 MAPK9 PTP4A3 TNNI3K CSNK2A2 MMP25 CHRM5 PDE9A AKT2 SERPINA6 RXRB MCL1 RAF1 PIM1 GAK AVPR1A RASGRP3 PARP10 RPS6KA2 ERAP2 FABP1 KIF11 BAZ2B COXFA4 SELP BCL2 SLC28A3 KNG1 PDK1 HTR3A ANPEP GNPAT CCR4 CA3 PLK1 PSMB5 PGR LTA4H DHFR PLA2G1B FEN1 SHH ERBB4 PLA2G10 ATIC TARS1 PORCN HSD11B1 GBA2 SLC1A3 PKN1 PTAFR PI4KB NPC1L1 LIPE PIK3CA MTNR1A CASP8 C5AR1 ALK OPRM1 PRKCE RORC PDE4A HPRT1 ATP1A1 ALOX12 CYP2C19 KDM4D AKR1B1 TBXA2R CNR1 IGFBP3 ADORA2A CHIA DNMT3B SIRT1 P4HTM CA7 ESR1 PDGFRB ESR2 HRH1 EIF2AK1 KDM5C THRB MMP16 GRM1 SLC6A3 ADRA1D VEGFA DPP4 CA13 HDAC4 POLD1 HDAC7 SSTR4 MME MAP3K5 PRKCH CDK9 ATM MERTK CTSV PLK2 AKR1C4 PDF DOT1L P2RY6 KLK2 GSTP1 NOD1 ACLY BCHE PTK2 SELL CDC45 ALB LGALS1 PLA2G2C CYP51A1 CCR1 TTK TACR3 PTGER1 PTGER2 MMP3 GABRA5 IKBKE KDM3A TDP2 EIF4E FKBP1A NQO2 IMPDH2 DRD2 MMP8 AMPD3 CDK2 GCK HIPK2 NAT1 PGF FDFT1 CCR2 ACACB GRM8 MPG GCGR NOS1 FHIT CPT1A XDH HRH4 CDC25B PPARA KCNH2 PRMT1 CA14 TAAR1 FGFR1 SLC22A12 IMPDH1 FABP2 DRD5 PTGDR BRPF1 GPR119 IL6ST H1-0 CFD SPHK2 HCRTR1 TYMP PDE5A MMP9 CHRNA7 FAAH EPHX2 CYP24A1 ENPEP PRKCA GRM6 ALDH2 KDM5B CA5A DHCR7 IGFBP6 PNP GPBAR1 AKR1C1 CCR5 STS NAE1 MPL PIM2 MBD2 PLAU MMP12 RET CYP11B2 HDAC11 PLA2G4A SRC AGPAT2 NR1H2 CLK4 C3AR1 PLA2G2A PPARD RHOA ERAP1 HDAC6 PTGES MMP2 TNF PLAA LTB4R SLC5A1 ATP12A FABP5 HK1 AMY2A NAAA P2RX7 BACE1 PDE7A GRIN2B ABCC1 CHKA SLC28A2 FOLR1 DPP8 KIT ABHD6 ICMT DRD4 ADAMTS4 CA4 INSR TLR4 DUT DAO EZH2 HSPA5 CBR1 CES2 BCAT2 CHRM2 FYN TP53 SLC27A1 HTR6 MAP3K14 SLC5A11 FAP TACR1 LDHB CLK2 PRMT3 YARS1 PDE4D CTSA MGMT LIMK1 GC NR1H3 WEE1 BACE2 BMPR1B KDM1A NAMPT TTL PRCP SLC29A1 BRAF TDP1 ESRRB SORD LGALS8 PDE4C ADORA2B IDH1 PTGDR2 DPP9 CRHR1 ADRA2C MAPK8 NUAK1 OXTR MGAT2 HTR2C CSNK1G1 IDO1 CCR9 KCNK3 MMP7 CHRNA4 UTS2R TRPM8 NOD2 CALCRL BMPR1A IGFBP2 QPCTL PDE8B CYP11B1 BMP1 FFAR1 GAA PIM3 BTK ADRB1 RPS6KA3 DRD3 S1PR2 HSD17B3 RORB HRAS MAPK1 MAG ASNS EPHX1 ACP1 QPCT DHODH PIK3C2B TRPV1 PKN2 PDE3B AURKA STK33 LAP3 KCNA5 P2RY11 SNCA CCKBR ADRB2 JUN PLA2G7 TYK2 EPHB4 HSF1 HSD17B7 CELA1 F3 KCNK2 ITPR1 SLC6A4 PFKFB3 AMY1A PPARG PRKDC DNPH1 F2R ERCC5 IGFBP1 PDE10A MAP3K12 CTSG RORA ADORA1 SLC18A3 TKT JAK3 TYMS KCNMA1 ABCB1 MTNR1B NEK6 CTSS HTR2A CHEK2 MMP1 GRM4 LIPA ACACA EIF2AK3 LRRK2 PPIA AVPR2 ITGAL DUSP3 PLK3 PADI3 GBA1 F13A1 ADRA1B ACHE HPGDS EDNRA VARS1 AKR1B10 MET IL2 PIK3CD ANO1 PTPN22 UGT2B7 CYP2D6 LYPLA1 NEU2 GLO1 NR3C1
Column: CAM4-12-3237-s006.xlsx-Sheet1-Unnamed_2
Caption: Appendix S3  Click here for additional data file

Paper: PMC9939140
